Source: Rummagene, which extracts columns of genes from supplementary tables. Genes are given as human symbols even where the study used another organism, and not in the table's order.

Genes (29): ERI2 DCP1A MRPS12 TFB2M RPP40 TSEN54 MAGOHB DCAF13 SNRPA1 WDR4 MRPL54 RAE1 WDR46 URB1 DNMT3B MRPS24 SKIC2 SLU7 DDX24 INTS8 PABPC1L OAS1 DDX52 PARS2 RNPC3 IGF2BP1 SPATS2 ZC3H12C ZC3H12D
Column: 8896511.f8.docx-0-Node1
Caption: Supplementary Table 4: PPI network analysis between genes in the signature  Click here for additional data file

Genes (27): SNRPA1 WDR4 DDX56 ZC3H8 MAGOHB POP7 DCAF13 MRPL38 STRBP WDR46 TFB2M URB1 MRPS24 DARS2 DDX52 RPP40 TSEN54 MRPL54 PPIL4 IGF2BP3 IGF2BP1 DCPS ZC3HAV1L OASL SKIC2 SLU7 PARS2
Column: 8896511.f8.docx-0-Node2
Caption: Supplementary Table 4: PPI network analysis between genes in the signature  Click here for additional data file

Genes (375): BRIX1 ZFP36 CIRBP PPP1R10 WDR46 LRRFIP1 RBM28 CLK2 DDX3X SNRPN HEXIM2 CPSF4 RPP21 ERN2 ERI2 PARP1 EIF3B APOBEC1 CELF5 ZC3HAV1L NUP42 CPSF1 TRIM25 NSUN5 TYW5 IFIT5 MRPL34 METTL1 PUS7 MAEL PSIP1 L1TD1 MRPL24 FAM120B MRPS35 SAP18 CSDC2 IFIT2 SNRPE DCPS TDRD3 APEX1 DUS4L MRPL15 RAVER2 NXF2B CWF19L2 PPIL4 ELAVL2 RBMS1 BZW2 UTP20 MRPS34 SPATS2 PTRH1 TLR8 MRPL54 DDX24 IARS2 EEF1A1 ELAVL4 URB1 CELF2 AIMP2 KHDRBS2 LIN28A THOC1 MEX3B IGF2BP3 FRG1 TLR3 GSPT2 PIH1D2 PLD6 PCF11 TRIM71 MEX3A RNASEH2A CTIF DCAF13 NOP16 PURA MBNL1 ETF1 PUS7L RUVBL1 SIDT2 PURG TRMT2A INTS8 NCBP2L FARSB MRPL12 IARS1 ZCCHC2 DDX39B EIF2AK1 R3HDM1 DNMT3B EEF1G TRUB2 XPO4 UTP14A EIF1B DDX4 PSMA6 BARD1 EZH2 EEF1E1 DDX39A TERT DHX34 MATR3 PRPF8 NSRP1 GEMIN2 NOL10 DQX1 ESRP1 RNASE1 RBM12B A1CF NSUN2 HINT3 AFF3 TFB2M NOL11 POLR1G ZCCHC24 ZNF239 MRM1 MRPL17 RNASE10 ADARB2 PARS2 TRMU QKI PRKDC PRR3 TDRD12 TARS2 OASL THUMPD2 RNASE13 NOVA2 RPL21 PTGES3L-AARSD1 ZC3H7B PABPC1L CPSF3 TTF2 RBM34 DAZL FASTKD3 MRPL3 RBMXL1 ZC3H12D ADARB1 SIDT1 TOP3B ATXN1L MAGOHB ZC3H8 TRPT1 SNRNP25 RBMXL2 MRTO4 SRP9 EARS2 GTPBP3 DHX37 AGO4 FTO CPEB3 SMAD7 POLDIP3 SMG6 SARS2 RNH1 MTIF2 ZC3H12C IFIT1B MRPL13 DUS1L EXOSC4 DDX52 ZGPAT TARBP1 NOL3 ZNFX1 IPO4 OAS1 STRBP NANOS1 TIPARP RPL36A RBMS2 PNRC2 ZC3H13 PUS1 AARSD1 RCL1 EIF1 PUSL1 SAMHD1 VARS1 FASTK NOP2 MRPL36 RPL39L TLR7 RBMY1J TARS1 PABPC3 CPEB4 MRPL9 NPM3 SNRPB WBP4 BOP1 GAPDH EIF3L BOLL GPATCH4 RPUSD1 ANG PPARGC1A SRRM4 MSI2 YBX3 PAIP2 FASTKD1 PPARGC1B EPRS1 EIF6 RBMS3 NOP56 XPOT CPEB1 IGF2BP1 ZNF598 UTP14C MRPS23 PTCD1 SETX SMAD4 DROSHA SF3A1 R3HCC1 MRPL53 PNPT1 ZNF106 EXOSC5 POLR2H NOC2L CNOT11 PABPC1 WDR12 SNRPD1 ILF2 GNL3 DAP3 RDM1 MRPS24 STAU2 RPL22L1 UTP3 RPP40 FXR2 OAS3 POP1 CNP DARS2 MTG1 POP7 TSFM MRPS33 RNPC3 PWP2 BYSL DCP1A IFIT3 EED N4BP1 RPL37 TRIT1 RRP1 SKIC2 GEMIN7 RBM46 ZC3H12A PABPC5 TSEN54 YBX2 PRIM1 PTBP2 KHDC1 ARHGEF28 SRSF12 NXF2 MARS2 FASTKD4 CSTF2 GTPBP4 JAKMIP1 GEMIN6 SAMD4A MEX3D EEF1A2 MOV10L1 PTCD2 NOL12 BRCA1 TDRKH WDR4 SRSF5 MRPS6 POLR2J3 RAE1 DNAAF6 INTS7 GTPBP1 CPEB2 RNASE4 URB2 MCTS1 NXF3 PRPF3 APOBEC4 EIF4E3 TRIM21 ENDOU RNASE2 SMAD6 SLU7 KHDC1L RBPMS MRPS25 TRIM56 WDR3 SBDS MRPS12 CALR3 PRPF40B NIFK PIWIL1 C2orf15 SECISBP2L DKC1 AFF1 SMAD9 SNRPA1 DZIP1L DDX56 RNASE11 CMSS1 PTRH2 LSM5 SRRM3 EXO1 MRPL38 MBNL2 DDX55 RPL3L THOC3 RBM24 CCDC86 ZC3H12B XPO5 CELF3 CTU2 RRS1 HEATR1 TDRD5 ZFP36L2
Column: 8896511.f5.docx-0-Genes
Caption: Supplementary Table 1: differential expression results of RBP-related genes between tumor and normal tissues  Click here for additional data file

Genes (25): TFB2M WDR46 OAS1 INTS8 SKIC2 DARS2 FASTKD3 IGF2BP1 PABPC3 PPIL4 MRPS12 SNRPA1 SLU7 DDX52 MAGOHB DNMT3B TDRKH WDR4 SMAD9 DCAF13 RNPC3 MRPL54 MRPL38 FASTK IGF2BP3
Column: BMRI2020-8896511.nxml--Gene_A
Caption: recruited in the risk model using Lasso Cox proportional hazard regression from TCGA cohort (**Table 1**)  Prognostic signature consists of 33 RBP gene pairsRAE1PABPC1LSKIV2LSMAD9PARS2DCP1APABPC3SRSF12ZC3H12DRPP40OASLDDX24TSEN54STRBPOAS1DDX56BZW2MRPS24DCPSPOP7ERI2ZC3H8URB1ZC3HAV1LZC3H12CDARS2RBPMSHINT3SPATS2

Genes (29): TSEN54 MRPS24 POP7 PARS2 DDX56 DDX24 HINT3 STRBP BZW2 RAE1 SRSF12 URB1 DCP1A DCPS PABPC3 RBPMS ERI2 ZC3HAV1L PABPC1L SKIC2 SPATS2 ZC3H12D OAS1 OASL DARS2 ZC3H12C ZC3H8 SMAD9 RPP40
Column: BMRI2020-8896511.nxml--Gene_B

Paper: PMC7643376
